Source: Rummagene, which extracts columns of genes from supplementary tables. Genes are given as human symbols even where the study used another organism, and not in the table's order.

Genes (7): ABCC4, ELOVL5, IER3, NOTCH4, PKHD1, TRIM15, UBAC2
Column: 12711_2020_Article_535.nxml--Unnamed_14
Caption: nine QTL for the Normande 0/1, Holstein 0/1, and Holstein 0/1/2 analyses, respectively (Table **3**)  Description of the QTL identified in GWAS analyses for the 0/1 or 0/1/2 phenotypes of Normande and Holstein cowsBOLA-DRB2NOTCH4TRIM15–UBAC2PKHD1ELOVL5ENSBTAG00000023541IER3ABCC4

Paper: PMC7077142
